Paper: PMC9787928
Source: Rummagene, which extracts columns of genes from supplementary tables. Genes are given as human symbols even where the study used another organism, and not in the table's order.

Column: AJI-88-e13614.nxml--Antigen
Caption: were stained with markers for NK cells, T cells, B cells, and monocytes (Table **2**)  Antibodies used for flow cytometric analysisCD45CD3CD4CD8CD25CD127CD19CD14CD86HLA‐DRCD56CD16CD107aFoxP3
Genes (9): CD14, PTPRC, NCAM1, LAMP1, CD4, CD8A, CD19, CD86, IL7R
